Paper: PMC6330709
Source: Rummagene, which extracts columns of genes from supplementary tables. Genes are given as human symbols even where the study used another organism, and not in the table's order.

Column: NIHMS1510452-supplement-Sup_Table_3.xls-Node_List-Id; NIHMS1510452-supplement-Sup_Table_3.xls-Node_List-Node
Caption: including EC, BA22, BA10, BA41; Hippocampus and late (BA17; BA9) in AD (Fig. 3a-d; **Supplementary Table 1**)  Weighted gene co-expression network analysis of the subproteomes relevant to tau homeostasis. (see attachment)
Genes (227): ACTB, FIG4, CNIH1, OLA1, GNB4, BEX5, RAB9B, MAST3, BEX4, GLRB, PIEZO1, TUBB2A, EEF1A1, NEFL, NRSN1, KCNN2, COX6C, FGF13, BTBD3, ASTN1, CISD1, NBEA, HSPA1A, ALB, GSK3B, H4C3, PLK2, PNMA1, MOAP1, TTC19, ISCA1, APMAP, CFL1, PKM, MDH2, NPTN, SVOP, TUBB4A, GSKIP, AACS, ATP5F1B, FOCAD, PGBD5, PCDH8, CA2, ARL8B, MEF2C, TOP2B, EPDR1, SYN1, ATP1B1, MICU3, TM2D3, HAPLN2, LRP11, HSPB8, ATP5PF, FBXW7, NDRG4, DNER, DPYSL2, GGCT, FTO, ISCU, FKBP5, HSPA8, H2AC8, STMN2, PAK3, ANXA5, DSG1, ZMAT2, MTCH1, HS3ST2, CBLN2, HNRNPK, RTN4, CKB, KCNJ6, NRN1, OAT, PSMG3, ATP5PO, DPP8, CAP2, HSPA1B, COX7B, DNAJA1, RCAN2, SYN2, GAPDH, ATP5F1A, MYH10, BLCAP, SCN2A, SYT13, GRIA2, CRYM, VPS35, P4HTM, CUTA, ADGRB3, SV2A, ENC1, VCAN, DDX1, PSD3, DNM1, AMPH, EGR1, TTC3, TUBA4A, GPI, SPTBN1, SNX10, SKP1, SPCS1, CAMK2A, REEP1, CBX7, RTN3, PPT1, COX7C, ALDOA, NUAK1, H4C5, HDHD2, H4C16, MAPT, ATCAY, EPS15, WASF1, APEX1, ATP5MG, BAG3, MAP1B, NRIP3, TM2D2, SYK, APBA2, RTN1, LCMT1, ATP5MK, FBXL2, PRDX6, STMN4, PRDX1, DCLK1, GSTA4, CD83, CNIH3, UCHL1, MTMR4, SV2B, PPME1, SYBU, WIF1, CADM2, GPM6A, LDHA, CLTC, BOLA3, CAPS2, SCN4B, NPTX1, WSB2, PPIA, BEX1, LDB2, HINT1, UBL5, FTL, RNF11, ACSL3, BEX2, MAL2, TNR, RAB6C, AP2S1, VDAC2, MAPRE3, STX12, BIN1, PLPPR4, DPP6, AP3S1, GPX4, ANO3, DDHD2, LRFN5, INA, GNAO1, RAN, REEP5, IDI1, GPD1L, WDR47, COX4I1, NELL2, MAPK1, YPEL5, SYNPR, SCN3B, XKR4, TBPL1, PI4KA, UBB, SYT1, SLIRP, GET1, GHITM, GSK3A, LDHB, ATP6V1A, SYNC, BASP1, MBP, SH3GL2, SYT4, HSPA1L, PGK1, RALYL, PGAM1, RRAGA, CDC37, CREG2, ENO1

Column: NIHMS1510452-supplement-Sup_Table_3.xls-Node_List-Label
Genes (22): NEFL, SYN1, UCHL1, NUAK1, PKM, TUBB2A, BEX1, MTCH1, CKB, STMN2, RTN4, ATP1B1, BAG3, CREG2, MAP1B, DPYSL2, ALDOA, ACTB, NDRG4, RTN3, SCN3B, ENC1

Column: NIHMS1510452-supplement-Sup_Table_3.xls-Edge_List-Source
Genes (226): SCN2A, TTC19, GET1, P4HTM, ALDOA, CBX7, GPD1L, SV2B, TBPL1, UCHL1, H2AC8, BEX5, PLPPR4, CISD1, STMN4, REEP1, NBEA, SYN2, EPDR1, ALB, GHITM, ENO1, BOLA3, COX7C, DCLK1, LDHA, H4C3, HSPA1B, CD83, STMN2, SYT13, XKR4, CRYM, CKB, CNIH3, MYH10, BTBD3, BEX2, ATP5F1B, MEF2C, YPEL5, SCN4B, PGBD5, MBP, CADM2, KCNN2, HDHD2, HINT1, CAPS2, NRIP3, DPP6, PI4KA, WDR47, GSKIP, TUBB2A, LRFN5, TUBA4A, DPP8, BIN1, UBB, HSPA1A, PGAM1, RALYL, FBXW7, RTN3, SKP1, BASP1, GLRB, MDH2, STX12, SYK, WASF1, AMPH, ENC1, LDB2, PPT1, ADGRB3, SNX10, GSK3B, VDAC2, PKM, ATP5MG, HSPA1L, NDRG4, FBXL2, RRAGA, MAP1B, NRN1, CDC37, GSK3A, FTL, APEX1, COX6C, WIF1, WSB2, OLA1, SH3GL2, CAMK2A, ATP6V1A, RAN, ATP1B1, SYT4, MOAP1, APMAP, SPCS1, SYNPR, ARL8B, UBL5, NUAK1, NELL2, GNB4, PPIA, BLCAP, MAPK1, H4C16, CBLN2, TTC3, DNAJA1, RNF11, CAP2, ZMAT2, DNM1, BAG3, ATP5PO, GSTA4, HAPLN2, MAL2, FGF13, DNER, ISCA1, FTO, BEX1, PGK1, CUTA, GGCT, CNIH1, AACS, SV2A, ANXA5, TNR, GNAO1, ASTN1, TM2D3, PIEZO1, NPTN, GPM6A, RCAN2, INA, NEFL, PSD3, ATCAY, SCN3B, PNMA1, SVOP, TM2D2, DSG1, DPYSL2, HNRNPK, ACSL3, PLK2, DDX1, ACTB, HSPA8, NRSN1, EPS15, SYNC, MAPT, SYBU, HS3ST2, MAPRE3, FIG4, SYT1, CLTC, IDI1, PPME1, PAK3, KCNJ6, MTCH1, RTN4, TOP2B, LCMT1, OAT, H4C5, ATP5MK, HSPB8, PCDH8, CREG2, RAB6C, FKBP5, LRP11, VPS35, SPTBN1, ISCU, EGR1, AP3S1, RAB9B, CA2, ATP5PF, MICU3, CFL1, GPI, MAST3, ATP5F1A, APBA2, NPTX1, GPX4, PRDX6, SYN1, GRIA2, TUBB4A, BEX4, LDHB, RTN1, COX4I1, REEP5, GAPDH, EEF1A1, PRDX1, DDHD2, FOCAD, AP2S1, ANO3, PSMG3, COX7B, MTMR4, SLIRP

Column: NIHMS1510452-supplement-Sup_Table_3.xls-Edge_List-Target
Genes (226): PGAM1, SKP1, ATP5MK, VDAC2, ATP5PF, TNR, PLK2, ISCU, SYK, DNAJA1, BOLA3, PRDX6, ISCA1, TTC3, SPCS1, TOP2B, MOAP1, PPME1, OAT, FBXW7, DNER, NEFL, PI4KA, YPEL5, GRIA2, PPIA, GSK3B, H4C16, GNB4, PSD3, SYT4, FBXL2, ALDOA, ACTB, ATP5MG, FIG4, GPM6A, MAL2, DCLK1, CAPS2, LDB2, PNMA1, GPD1L, VCAN, MAPT, MBP, BEX2, INA, SYT13, MDH2, ANO3, H4C5, CLTC, CAMK2A, DPP6, CD83, GNAO1, UBL5, WSB2, P4HTM, HSPA8, EPDR1, MEF2C, MAST3, CADM2, AP2S1, SYBU, REEP5, STX12, CNIH3, APBA2, H4C3, SCN4B, NPTN, PRDX1, SCN2A, BEX5, BLCAP, MAP1B, CAP2, CISD1, ENC1, CFL1, FGF13, RAB6C, CBX7, ATP5F1B, RTN1, COX7B, NRN1, HSPB8, HS3ST2, COX4I1, CA2, ALB, BTBD3, SYN2, SNX10, TUBB4A, DDHD2, KCNJ6, H2AC8, SYNPR, PPT1, OLA1, SYT1, ANXA5, PCDH8, GHITM, GSTA4, HSPA1A, SH3GL2, ACSL3, RTN3, LCMT1, SLIRP, HSPA1B, BIN1, HDHD2, FKBP5, GSKIP, ADGRB3, LRP11, GGCT, RCAN2, SPTBN1, CRYM, MTMR4, ATP5F1A, IDI1, BEX4, RRAGA, TM2D2, EEF1A1, UBB, AMPH, WASF1, CNIH1, DSG1, PSMG3, AACS, HSPA1L, VPS35, MAPK1, ATP1B1, EGR1, TUBB2A, HINT1, PGK1, STMN2, NUAK1, XKR4, ASTN1, SV2A, ATP6V1A, RALYL, ENO1, PKM, APMAP, CUTA, WIF1, LDHA, BEX1, SCN3B, BASP1, TTC19, TBPL1, GLRB, GSK3A, WDR47, COX6C, GAPDH, RTN4, FOCAD, GPI, FTO, CKB, ATCAY, NDRG4, RAN, ZMAT2, PAK3, SYNC, TM2D3, GPX4, LDHB, BAG3, FTL, SVOP, KCNN2, GET1, LRFN5, MYH10, ATP5PO, AP3S1, RNF11, REEP1, NRIP3, NPTX1, TUBA4A, SYN1, MTCH1, NBEA, CREG2, CBLN2, DNM1, NRSN1, UCHL1, PGBD5, STMN4, COX7C, DDX1, RAB9B, PIEZO1, ARL8B, PLPPR4, DPP8, APEX1, DPYSL2, EPS15, HNRNPK, NELL2, MICU3, HAPLN2, MAPRE3, SV2B
